Source: Rummagene, which extracts columns of genes from supplementary tables. Genes are given as human symbols even where the study used another organism, and not in the table's order.

Genes (20): KANK2, XPC, DDX20, BCAR3, ARFIP1, SEPTIN7, AHNAK, MAPK1, SOS1, LIMD1, MAPK3, CTNNA1, NUP214, CLASP2, PARD3, ADAM17, ARHGAP35, POLA1, TPR, ANKS1A
Column: biomolecules-09-00634.nxml--Gene_Name
Caption: the CDK12WT experiment (Supplementary. File II, Table S5). The potential kinases are listed in **Table 3**  Kinases potentially inhibited by analog 1-NM-PP1PIM 1, 2 or 3PRKG1 or 2CDK2 or 3JNK1 or 3MAPKAPK3 or 2mTOR/FRAPPLK3BARK2/1CAMK4CDK7CDK9CHK2GSK2BGSK3AIKKbPFTAIRE2RHOKROCK1SCYL2

Genes (10): PLK3, CDK7, SCYL2, ROCK1, CDK9, CHEK2, GSK3A, CDK15, GRK1, CAMK4
Column: biomolecules-09-00634.nxml--Unnamed_0

Paper: PMC6844070
